Paper: PMC8172126
Gene lists read by software from the paper's tables and supplementary files (Rummagene). Names were converted to human gene symbols, whatever the organism studied; row order is not kept.

Column: Table_11.XLSX-Sheet1-Symbol
Caption: and lncRNA in each pair were targeted and negatively coexpressed with a common miRNA (**Supplementary Table 11**)  Click here for additional data file
Genes (380): A2M, AASS, ABCA1, ABI3BP, ACAP3, ACE, ACTN1, ACVR1C, ADAM12, ADAM28, ADAMTS5, ADAMTS9, ADCY6, ADCY9, ADD3, AKAP9, AKT1, AKT1S1, ALKBH3, AMPD2, ANGPTL4, ANKRD6, ANO1, ANO5, ANXA1, AP3B2, APBB2, APOA4, AQP1, ARFGEF1, ARHGAP31, ARHGAP45, ARHGEF1, ARHGEF18, ARHGEF6, ARPC1B, ARPP19, ARRB1, ATP11A, ATP6V1A, AXL, B3GNT3, BAIAP2, BICRA, BNIP3L, BRD3, BRPF3, BSG, C17orf75, C3, C6, CA4, CA8, CABLES1, CACFD1, CACNB2, CASP7, CBFA2T2, CBL, CCDC88A, CCN1, CCNT1, CD209, CD46, CD63, CDA, CEBPB, CELSR2, CERT1, CLINT1, CLN8, CLTC, COBLL1, COL1A1, COL20A1, COL4A6, COL7A1, CORO1A, COTL1, COX17, CP, CPN1, CPNE3, CPT1A, CPZ, CRIM1, CRIP1, CSF1, CSF3R, CTSK, CTSS, CYP1B1, CYTH1, DAZAP2, DBNL, DDHD2, DDX18, DDX3Y, DES, DGKB, DIP2A, DMXL2, DNMBP, DNMT3A, DNMT3B, DSC1, DSCAM, DYNLT1, EIF2AK3, EIF2S3, ELOVL7, ENPP1, EP300, EPB41, ESRRB, EXD2, F13A1, FAM120B, FAM184B, FAM43A, FBLN5, FBRS, FGD4, FGD6, FKBP8, FLRT1, FN1, FOSB, FOXO3, FRAS1, FREM2, FSHR, FSTL1, FSTL3, GATM, GFOD2, GFUS, GJA9, GNAI2, GNAS, GNG2, GOLGB1, GPX4, GRK4, GRN, GSAP, GUCY2C, HAUS3, HBP1, HCK, HDAC7, HECW2, HGF, HMGB2, HSD17B1, HSPG2, IDE, IFIT5, IGFBP1, IL1R1, INSYN2B, IPO11, IQUB, IRF8, ISLR2, ITGA6, ITGB2, ITGB8, JAZF1, JMJD1C, JPH2, JPT1, JUN, KCNJ6, KDM4C, KIF1A, KLC1, KLHL29, KMT2C, KMT2E, KTN1, LAMA4, LAMC3, LAMP3, LARP1B, LEAP2, LGALS3, LGMN, LHCGR, LIMK1, LIPA, LMO7, LPIN2, LPL, LRP1, LRRC4B, LRRC75A, LTBP3, MAGI1, MAN2A2, MAP3K5, MAPT, MARK2, MBNL1, MBTPS1, MLLT10, MMP14, MMP2, MPRIP, MS4A12, MXRA5, MYB, MYCBP2, MYCN, MYH9, MYL6, MYL9, MYO1D, MYOZ1, NAP1L4, NAPEPLD, NCKAP1L, NCOA1, NID1, NLRP12, NPDC1, NR0B1, NR5A2, NRAP, NT5C2, NTN1, NTN4, NUDT4, OGDH, OGT, P2RY8, PAPSS1, PARN, PCDH18, PCDH8, PCDH9, PCNX3, PDCD10, PDCD6IP, PER2, PFKFB4, PFN1, PGR, PHF21A, PICALM, PIK3R3, PIK3R5, PLCB4, PLD2, PLEKHA7, PLEKHG1, PLEKHG4B, PLIN2, PLIN3, PLOD1, PLVAP, PLXNC1, PODXL, POSTN, PSD3, PTPN6, PTPRS, PUS7, RABL6, RAI14, RALGPS2, RBM25, RECQL, RELL1, RFFL, RGS3, RIN3, RND1, RNF122, RPS6KL1, RREB1, RSBN1L, RTKN, S100A11, SAT1, SBNO2, SDCBP, SEMA3C, SETD1A, SH2D3C, SHANK2, SHISA4, SHROOM4, SIPA1L3, SLC16A7, SLC19A1, SLC25A22, SLC27A2, SLC37A3, SLC38A3, SLC43A2, SLC43A3, SLC4A11, SLC4A4, SLC5A7, SLC7A3, SLK, SMAP2, SNRK, SNW1, SOCS6, SOCS7, SOS2, SPARC, SPATA6, SPEN, SPI1, ST8SIA3, STARD9, STBD1, STK25, SYDE2, SYNCRIP, SYT16, TACC1, TAGLN, TBC1D14, TBC1D5, TCF19, TCF20, TCF7L2, TENT5A, TGFB3, TGIF2, THAP12, THBS1, THBS2, TIMD4, TLCD3B, TMEM100, TNC, TNIK, TNRC6B, TP53BP2, TPM2, TRIM45, TRRAP, TSC1, TSPAN33, UBAP2L, UBP1, UNC13D, USP32, USP48, VAPB, VASP, VAV2, VDAC2, VEGFC, VEZF1, VTA1, VWA5A, VWA7, VWDE, WFDC3, WFIKKN2, YPEL2, ZBTB8B, ZC3H11A, ZC3H4, ZDHHC5, ZMPSTE24, ZMYND11, ZNF135, ZNF277, ZNF436, ZNF536, ZNF706, ZNF71, ZSCAN5B

Column: Table_8.XLSX-KO00100-Unnamed_3
Caption: criteria: | NES| > 1, NOM p-value < 0.05, and FDR q-value < 0.25 (**Supplementary Table 8**)  Click here for additional data file
Genes (19): CEL, CYP24A1, CYP27B1, CYP2R1, CYP51A1, DHCR24, DHCR7, FAXDC2, HSD17B7, LIPA, LSS, MSMO1, NSDHL, SC5D, SERBP1, SOAT1, SOAT2, SQLE, TM7SF2

Column: Table_8.XLSX-KO00140-Unnamed_3
Caption: criteria: | NES| > 1, NOM p-value < 0.05, and FDR q-value < 0.25 (**Supplementary Table 8**)  Click here for additional data file
Genes (11): AKR1D1, CYP11A1, CYP17A1, CYP19A1, CYP1B1, HSD11B2, HSD17B1, HSD17B12, SRD5A2, SULT2B1, UGT2A1

Column: Table_4.XLSX-S3a_IV_vs_V-DEmRNA-Unnamed_9
Caption: and V vs. VI, respectively, and 79 mRNAs were DE in both comparison groups (**Supplementary Table 4**)  Click here for additional data file
Genes (143): ABCA1, ACAP3, ACSL6, ADAMTS5, ADAMTSL2, AFAP1, ANGPTL4, ANKRD44, ANXA1, ARHGEF9, ATP6V1A, B3GNT5, BAZ2B, BNIP3L, BRPF3, BRWD1, BSG, C3, C6, CACFD1, CACNA2D1, CCDC88A, CD276, CEBPB, CHD6, CHP1, CLTC, COBLL1, COL12A1, COL20A1, COL6A3, CR1, CTSK, CTSS, CUL4B, CYRIB, DAB2, DARS2, DBF4B, DCLK2, DDX23, DES, DGCR2, DLEC1, DMXL2, EFEMP1, EIF2S3, EIF4ENIF1, EIF5B, F5, F8, FAM13B, FAM184B, FBXO42, FGD4, FKBP8, FN1, FOSB, FRYL, GATAD2B, GFOD2, GJA9, GNAI2, GNAS, GOLGB1, HDAC5, HS3ST1, IGFBP1, INSYN2A, ITGB1, ITSN1, JADE2, KDM6B, KMT2C, LASP1, LIMA1, LPCAT1, LRRC8A, MAPK6, MMP14, MMP9, MPDZ, MPRIP, NAA25, NAP1L1, NUP205, OLFML2B, OPRL1, PFKFB4, PHC1, PICALM, PIK3R5, PLCH2, PLEKHG1, PLEKHG3, PLIN2, PPP2R5C, PRDM16, PRELID3B, PTPRK, RAPGEF1, RBMS1, RFFL, RPAP1, RPS6KA1, RTCA, RYR2, SBNO2, SEL1L3, SEMA3C, SEMA4B, SEMA5B, SHROOM4, SLC16A7, SLC43A2, SLC5A7, SLIT1, SLK, SNRK, SNW1, SPTBN1, SYNE2, SYNRG, SYT1, SYT16, TACC1, TBC1D9, THBS1, TMED8, TMEM245, TNC, TTC28, TUBGCP6, TXNIP, UBP1, USP32, ZC3H11A, ZDHHC5, ZNF277, ZNF436, ZNF71, ZNF721, ZP4

Column: Table_4.XLSX-S3b_V_vs_VI-DEmRNA-Unnamed_9
Caption: and V vs. VI, respectively, and 79 mRNAs were DE in both comparison groups (**Supplementary Table 4**)  Click here for additional data file
Genes (478): AAK1, AAMP, AASS, ABCG4, ABI3BP, ACACA, ACAP2, ACAP3, ACKR4, ACTN1, ACVR1C, ADAM10, ADAM12, ADAMTS5, ADAMTS6, ADAMTS9, ADAMTSL2, ADCY6, ADCY9, ADD3, ADGRL3, AGPS, AKAP9, AMPD2, ANGEL1, ANGPTL4, ANGPTL5, ANK3, ANKRD44, ANKRD6, ANO1, ANO5, ANPEP, ANXA1, AP5Z1, APC, APOA4, AQP1, AR, ARFGEF1, ARHGAP19, ARHGAP20, ARHGAP21, ARHGAP23, ARHGAP45, ARHGEF2, ARHGEF25, ARHGEF6, ARHGEF9, ARPP19, ARRB1, ATAD5, ATP11A, ATP6V1A, ATXN2, ATXN2L, AXL, B4GALNT1, BAIAP2, BAIAP3, BCAR1, BCL11A, BICRA, BMP3, BPTF, BRD1, BRPF3, BTBD9, C17orf75, C2CD5, C3, C7, CA4, CA8, CACNB2, CADM1, CAPN8, CASP7, CBL, CCN2, CD209, CD22, CD276, CD46, CD53, CEMIP, CEP120, CEP55, CERCAM, CFD, CHD3, CHD4, CHL1, CHP1, CLINT1, CLN8, CLTC, CNNM3, COL12A1, COL4A6, COL6A3, CORO1A, CORO2A, CPN1, CPNE3, CPT1A, CPZ, CR1, CREBBP, CREM, CRIM1, CRP, CRTC1, CSDE1, CSF1, CSF3R, CTSH, CTSK, CTSS, CUL9, CYRIB, DARS2, DAZAP2, DDHD2, DDX24, DDX3Y, DES, DGCR2, DIP2A, DMXL2, DNAI1, DNAJC13, DOCK2, DSC1, DSCAM, DSG2, DSP, DST, DUSP18, DYSF, EFEMP1, EHD4, EHMT1, EIF2AK3, EIF5B, EPB41, ESRP1, ESRRB, EXD2, EXOC6B, F13A1, F8, FABP3, FAM13B, FAT1, FBXO38, FGD6, FGL1, FHOD3, FLNA, FLRT1, FN1, FOLR2, FOSB, FRAS1, FRYL, FSHR, FSTL1, FSTL3, GALNT3, GATM, GFOD2, GFUS, GHR, GMPS, GNAI2, GNPNAT1, GOLGB1, GPD2, GPX1, GRIN1, GRK5, GRN, GSAP, GSK3B, HCK, HCN4, HECTD1, HHIPL1, HMGB2, HSD17B1, HSPG2, ID2, IDE, IFI27, IFIT5, IL17RC, IL1R1, IPO11, IQUB, ISLR2, ITGA3, ITGA6, ITGAM, ITGB2, ITGB8, ITSN1, JMJD1C, JPT1, JUN, KANSL2, KAT6B, KCNJ6, KCTD12, KEL, KIAA1217, KIF13B, KLF13, KLHL29, KMT2C, KTN1, LAMA2, LAMB1, LAMC3, LAMP3, LASP1, LEAP2, LEF1, LHCGR, LIMA1, LIPA, LIPE, LMO7, LNX1, LPIN2, LPL, LRP1, LRP6, LRP8, LRRC4B, LRRC75A, MAGI1, MAP1B, MAP3K5, MAP4K4, MAPT, MARK2, MBNL1, MBTPS1, MCF2L, MCOLN2, MDGA2, MID1, MLLT10, MPDZ, MPRIP, MS4A12, MS4A4A, MT-CO3, MT-ND1, MT-ND3, MT-ND4L, MT-ND5, MT-ND6, MTMR3, MXD4, MXRA5, MYB, MYBPC3, MYCBP2, MYCN, MYH11, MYH9, MYL6, MYL9, MYO1D, MYO1F, NAP1L1, NBEAL1, NCKAP1L, NCOA1, NEB, NEDD1, NF1, NFIC, NFIX, NID1, NIPA2, NMRK2, NNT, NOP58, NOSTRIN, NPDC1, NPM1, NR0B1, NR5A2, NRAP, NT5C2, NTN4, NUDT14, NUP205, OLFML2B, OPRL1, OTUD7A, OTUD7B, OXSR1, P2RY8, PACS2, PALLD, PALM, PAPLN, PARD3, PARN, PCDH18, PCDH8, PCOLCE, PDCD10, PDCD6IP, PDZD2, PER1, PER2, PFN1, PGM2, PGR, PHLDB1, PICALM, PIEZO2, PIK3AP1, PIK3R3, PIK3R5, PIKFYVE, PIP4K2A, PLCL2, PLD2, PLEKHA5, PLEKHA7, PLEKHG4B, PLIN3, PLOD1, PLVAP, PLXNB1, PLXNC1, POSTN, PPP1R2, PPP2R5B, PRKACB, PSD, PTK2, PTPN6, PTPRD, PTPRK, PTPRS, PUF60, PUS7, PVR, PYGM, QRICH1, RAB24, RALGPS2, RAPGEF2, RAPH1, RASGRP3, RBM25, RDX, RGL1, RGS1, RND1, RNF122, RNF38, RREB1, RTKN, RUFY3, S100A11, S100A6, SASH3, SBNO2, SCN2A, SDCBP, SECISBP2L, SEMA4B, SERPINA10, SFXN1, SH3GL3, SH3KBP1, SHANK2, SIPA1L3, SLC12A5, SLC19A1, SLC25A22, SLC27A2, SLC2A5, SLC2A6, SLC38A3, SLC43A3, SLC4A11, SLC4A2, SLC4A4, SLC5A7, SLC6A8, SLC7A3, SLC8A1, SLIT2, SNRNP70, SOCS7, SOS2, SPARC, SPEN, SPI1, SPTBN1, SPTBN4, SRSF11, ST8SIA3, STAM, STARD9, STXBP5, SYDE2, SYNCRIP, SYNE1, SYT1, SYTL1, TAGAP, TAGLN, TBC1D5, TCF20, TENT5A, TEX2, TGIF2, THBS2, TIAL1, TIMD4, TIMP2, TJP1, TLE5, TLN1, TMED8, TNC, TNRC6C, TOPORS, TPM2, TRDMT1, TRIP11, TRPC6, TRPC7, TSC1, TTC28, TTC31, TUBGCP6, UBAP2L, UBE2J2, UBR4, UGP2, UNC13D, USP32, USP48, USP7, VAPB, VDAC2, VPS53, VTA1, VWA5A, VWA7, VWDE, WFDC3, WFIKKN2, YWHAB, ZFYVE1, ZMIZ1, ZMYM4, ZNF106, ZNF135, ZNF277, ZNF462, ZNF469, ZNF484, ZNF536, ZNF638, ZNF706, ZRANB1

Column: Table_4.XLSX-S3c_DE_mRNA_in_both_stages-Unnamed_6
Caption: and V vs. VI, respectively, and 79 mRNAs were DE in both comparison groups (**Supplementary Table 4**)  Click here for additional data file
Genes (39): ADAMTS5, ADAMTSL2, ANGPTL4, ANKRD44, ANXA1, BRPF3, C3, CD276, CHP1, CLTC, COL12A1, CR1, CTSK, CYRIB, DARS2, DES, DGCR2, DMXL2, EFEMP1, F8, FAM13B, FN1, FOSB, FRYL, GNAI2, GOLGB1, KMT2C, LASP1, NUP205, OLFML2B, OPRL1, PICALM, SEMA4B, SLC5A7, SYT1, TMED8, TNC, TUBGCP6, ZNF277

Column: Table_9.XLSX-anti-novel-Symbol
Caption: A total of 1,767 pairs of antisense regulatory relationships were observed (**Supplementary Table 9**)  Click here for additional data file
Genes (223): AANAT, ABCC1, ABCC9, ABCG1, ACAN, ADAM10, ADAM12, ADCYAP1R1, ADD2, ADI1, ADO, ADRA1B, ADTRP, AGPAT4, ALOX5, ANGPT1, ANGPTL1, ANKDD1A, ANPEP, APOB, AQP1, AQP10, ARHGEF19, BANK1, BICD1, BNC2, BRINP3, C6, CABP1, CACNG1, CADPS, CALCRL, CCDC112, CD37, CDH12, CFAP46, CFHR2, CHI3L2, CHMP2B, CHRNA7, CHRNA9, CHRNB4, CHST15, CLUL1, COG7, COL28A1, COL9A1, CPB1, CPXM2, CREM, CRIM1, CRMP1, CRYAB, CRYBA2, CTRC, CTSB, DDX24, DES, DLK2, DNASE2, DOCK7, DOCK9, DTHD1, DTX2, DYNLT2B, DYRK4, E2F2, EFCC1, EMC1, ENTPD1, ENTPD5, EPHA2, EPHB4, EPS8L3, ERP27, F9, FABP2, FGF11, FKBP8, FN1, FRMD4B, FRMPD2, FRRS1, FSCN1, FSIP1, GABRP, GADD45B, GALNT9, GHR, GJA5, GPX2, GPX3, GRAP, GRHL1, GRK1, GUCA1C, GUCY1A2, HEBP1, HHLA2, HIPK3, HS3ST3B1, HSPA12B, HTR3C, IDH3G, IGSF11, IMPG1, IMPG2, INHBB, INPP4B, ITGA11, ITPKA, KCNG2, KCNH5, KCTD1, KIAA1614, KLHL14, KLHL32, KMT2E, LCP2, LDB3, LEF1, LIMD2, LRRK1, MAL, MAP3K5, MAPK10, MASP1, MDK, MED13L, MUC5AC, MYBPC3, NANOS3, NEK10, NFASC, NFATC1, NINJ1, NKX6-2, NRTN, NSUN5, NTRK1, NUP50, NWD2, OBSL1, OC90, OLIG3, ONECUT2, OR52E4, PAPPA2, PAPSS1, PARP6, PCDH7, PCOLCE2, PCSK9, PDGFB, PDLIM3, PDZK1, PHACTR3, PIKFYVE, PIM1, PKM, PLAU, PLCZ1, PLSCR2, PMEL, PPEF2, PPP3CA, PRF1, PRIMA1, PRP4K, PRSS12, PTAFR, RAB33B, RAD21L1, RASAL1, RASSF8, RERG, RGS2, RGS7, RGS9, RPP30, RTN4RL1, SEMA5B, SH2D4B, SIM1, SLC13A5, SLC22A13, SLC22A7, SLC2A11, SLC2A9, SLC35F4, SLC3A1, SLC4A10, SLC5A7, SLC6A1, SNCA, SNPH, SOX5, SPON1, SSTR2, ST3GAL5, SUPT3H, SYT1, SYT9, TBCK, TBX22, TBXAS1, TEAD3, TENT5C, TFEC, TLX1, TM4SF5, TMEM119, TMEM255B, TMEM54, TMPRSS6, TNNI3K, TRPC6, USP50, VCL, VIP, ZC3H12C, ZMAT4, ZNF516
